Paper: PMC7515757
Gene lists read by software from the paper's tables and supplementary files (Rummagene). Names were converted to human gene symbols, whatever the organism studied; row order is not kept.

Column: kcj-50-940-s003.xls-kcj-50-940-s003-Unnamed_2
Caption: for LDL-C and 20 for TG when evaluating their associations with IHD (Supplementary Tables 1-**3**)  Supplementary Table 3Associations of individual genetic instruments for triglyceride levels with ischemic heart disease risk
Genes (9): DOCK6, TRIM26, SIDT2, GCKR, APOC1, APOA5, DOCK7, MLXIPL, TM6SF2

Column: kcj-50-940-s002.xls-kcj-50-940-s002-Unnamed_2
Caption: Supplementary Table 2Associations of individual genetic instruments for low density lipoprotein-cholesterol levels with ischemic heart disease risk
Genes (15): TOP1, CUX2, USP24, TXNL4B, NECTIN2, TRPS1, DOCK6, APOB, HMGCR, LDLR, CELSR2, FADS1, APOE, OIT3, ABO

Column: kcj-50-940-s001.xls-kcj-50-940-s001-Unnamed_2
Caption: HDL-C, 20 for LDL-C and 20 for TG when evaluating their associations with IHD (**Supplementary Tables 1**)  Supplementary Table 1Associations of individual genetic instruments for high density lipoprotein-cholesterol levels with ischemic heart disease risk
Genes (14): NLRC5, APOE, SIK3, LIPG, CMIP, ZBTB42, CETP, LPL, TRPS1, LIPC, ABCA1, UBE2L3, APOA5, CUX2
